Paper: PMC10655356 (part 1 of 2)
Source: Rummagene, which extracts columns of genes from supplementary tables. Genes are given as human symbols even where the study used another organism, and not in the table's order.

Column: 13024_2023_673_MOESM3_ESM.xlsx-LysoAPEX_vs_Ctrl-Gene_Symbol
Caption: Additional file 3: Supplementary Table S2. Proteomics and statistical results for Lyso-APEX, Lyso-IP, and Lyso-BAR. Source data for Figs. 1, 2 and 3
Genes (2314): MAP2K7 ARHGAP5 THOC1 DLG3 HMGA2 CECR2 RNF214 IBA57 HNRNPA0 FBXW11 DLL3 EPB41L1 GDF15 SMC5 PITRM1 ODF2 PALM2AKAP2 FBXO22 QRICH1 RAB39B GTPBP4 SMNDC1 DNAJB6 ZNF691 SESTD1 PLCB2 IDH3A ALDH3A2 ADH5 SRGAP1 SF3B6 MAP1A FUS NOP2 DNAJA3 PKN1 DEF8 THYN1 FKBP8 ARF6 ORC2 SIRT5 SPEN SORCS2 PRPF3 PRP4K BORCS6 PIP4K2C SFSWAP MPP7 RABGEF1 FARP2 HSDL1 MORC3 MAGI3 RPL4 PDLIM5 MAU2 RASIP1 NAT1 LAMTOR2 CEP68 DDX56 DSP NCKIPSD MPP2 CEP57 CCDC9 ERCC4 TPPP3 NCDN PPM1B PDE2A SLC25A11 ATP6V1A PYCR2 UBE2E2 PDCL3 CFAP20 CRAT ARFGAP2 THRAP3 MAP2K2 ARAP1 BPHL TFG TDRKH GUCY2D ACTG1 TTI1 AGL MECP2 VIM EIF2AK4 CYRIB FARSA RAD9A RPS29 KLHL1 ARMC8 SLC27A4 RRP1 BACC1 RPS7 MID1 RPS19BP1 ARVCF RHEB TRNAU1AP BANF1 EIF4A3 FBXO30 ATOX1 TXK RRP1B SPG21 CISD1 VDAC3 FGF2 ZMYND11 SF3A1 POU2F1 LZTS2 SRSF12 ANXA7 BSN VPS41 SMARCAD1 PPP6R2 DNAH9 TKFC MCOLN1 ZNF264 AGFG1 ARHGAP12 LYSMD1 ATXN7L3B ZC3H7B CORO7 PRMT3 PAK1IP1 MAPK7 IGSF3 H2BC18 ATP2C1 PRRC2C SCAPER CEP170B TECPR2 MEAK7 CDC23 NFX1 FLII NFS1 EPB41L4B MTMR14 MRPL33 UNC5B RAB33A ZFYVE9 FAM120A AFG2B SRPRA MTHFD1L HS3ST2 RBM12B HNRNPA3 RPL19 CPNE7 KMT5C DDX39B ATXN2L ALDH16A1 SRSF11 TMED10 NAXD SNX6 NCOA1 PPP1R37 AURKAIP1 SLC29A3 KIAA0232 USP9Y RPL7A POLB MYO1C LDAH TOM1L2 GGNBP2 MINK1 PJA1 IQSEC3 MYBBP1A SYNJ1 ZDHHC13 CPT1C CTSC RPL8 ALG5 TBCB ASNS JAK1 ANKRD13D CLTA UTP20 OSBPL6 PFKL NOL12 CYTH2 SV2B VAT1L LMNA PRUNE1 AARSD1 FER TUBB4B STON2 LARP6 FGD5 SEPTIN3 PHF1 LAMP1 PITPNM2 CCDC93 RBM7 BAIAP2L1 ILK LRBA CDSN RPS6KA5 DNPEP METTL16 FYTTD1 WDR3 MCC CEP135 LPIN1 VAMP7 SYN1 BSCL2 DNM1 SLC75A1 ARL8A SLTM DDX21 ZC3H18 DUS2 TBCD PXN PCCB NCOA5 COG4 NRGN THNSL1 PI4KA KIAA0513 VPS8 RPL26L1 TRAPPC12 VGF REM2 RAB3GAP1 SERPINB9 XRN2 ANK3 TRMT6 GNG8 NR3C1 UNC119B RTN4 COG7 NUB1 GNS RBM12 PFKFB3 ELMO2 DAAM1 ACTA2 ABCD3 NIT1 DHX40 TTC4 PALLD TIMM23 FSAF1 RAD50 CNP ARFGEF1 NKAP U2AF1 CNOT6 RASSF2 ACSL4 XPOT DAB2IP COPZ1 CTSD WIPI2 ARPIN SNX3 VPS36 DYNC2I1 LMF2 FERMT2 PCBP1 CCDC137 CFAP410 GSS DDX10 MTX3 ACADM SNAP29 LMTK2 RPL32 TBC1D9 NDUFS7 DCP1A TCP11L1 GOPC SLC12A4 GTF3C1 EPHX2 IQSEC2 CAPN7 CADPS CUL4B ATP8A1 RND2 CSNK1G1 PSIP1 CAMK1 H1-4 OFD1 RNF7 RAC3 NRXN1 PNKP PFN2 SEC24B CENPC CSRP1 PCDHA6 SLC7A1 MPLKIP RNPS1 GSTZ1 SLC30A9 PHF3 PRKAA2 HMOX2 ARAP3 PRPF40A SMG6 MOCS2 SPAG9 EIF2AK3 GPRASP2 ATE1 GFPT2 SHMT2 MTPAP SZT2 MRPL14 NOP58 RPSA RPS8 SOS1 KATNAL1 CCNY RBFA KNOP1 CTNNBL1 MACROH2A2 CLASP2 RBMX RTN4IP1 WASL CILK1 EDIL3 TSPYL1 RPL28 PKN3 RMDN3 BLVRB WDR1 DSTYK CRABP1 CEP192 SIDT2 INF2 STRN PTPRF IGF2BP2 LHX1 UBE2Q1 CD63 TOMM34 SHC2 TRAPPC13 VPS26C NRDC HK3 TMEM63B DDX27 TMA16 PDHA2 ATP11A MGRN1 MRPS12 SLC25A22 ABCA3 CCDC138 CD2AP AGPAT1 H1-10 MAGED2 RALGAPB TUBB1 BNIP2 PHF2 RAB21 RPL13A TGFBRAP1 GTF2H2 DLAT PPP2R5D PRKCE RAI1 SRSF7 MPHOSPH10 CYSTM1 POLR1D TCF20 CHERP PRKCA MED1 TSTD1 ETFB SKIC2 ZNF638 TUBAL3 BCLAF3 GOLGA3 SHF CTTNBP2NL CPNE4 HNRNPUL1 AIDA WASHC2A GTF2H1 OSBPL5 AMPD2 RPL37A TRAPPC4 KIAA0930 BRSK1 RBM15 EMG1 BECN1 ZNF512 LARP1 UBQLN2 RAMAC VPS26B GLRX3 ECPAS GLIPR2 ULK3 FAM117B GABBR2 MROH1 STK38L RPL23 SYNGR3 INS ITSN1 CELF1 CEP97 MTIF2 LANCL1 VMA22 NOL9 ZFP91 AHCYL1 PTK2B CPSF4 RBM28 ABLIM1 MDK DCC CHGB LAMP2 HNRNPM RBM27 TANC2 ZNFX1 UTP14A OAT CDC42BPB TCOF1 SPTBN1 PPM1E SON RFC3 DSTN SRI MPI GBE1 FAM169A TMEM175 ZNF592 TRIM24 ACSS3 HMGCS2 RTN3 TM7SF2 PNMA1 NOLC1 EFL1 MARK1 GCC2 MAZ YBX3 HDLBP GRPEL1 TBC1D10B KAT6A DYNLL2 HECW1 PLCB1 RRAS2 U2SURP ADCY9 ARFGEF3 CYFIP2 PSMC6 SNIP1 ATP6V1C1 BORCS7 PLCL1 MTCH2 DDX18 EFR3B ACBD3 POLDIP3 UNK FNDC3B TPMT MVP COX6B1 EXOSC10 CLN3 LPCAT1 SPATA2 EXOC6 GOLGA2 NRBP2 BLOC1S2 PAN2 SLC25A36 HUWE1 PTPRS UTP6 PLEKHA5 ATL2 ITGA3 MPG TECPR1 MVB12A SYNGR1 LRP1 GNAI1 TOLLIP CNOT12 WDR41 ITCH USP22 DDX17 SELENBP1 SORBS2 SNX14 LARP4 MRPS28 GREB1 LBR PYGM ATP5F1C VEZT MRE11 AGTPBP1 H3-4 ARHGAP32 HINT3 NEK1 UTP3 WDCP PTBP3 PRKCB SMAP1 BRD9 OBI1 SYT7 KHDRBS2 KCNQ2 KTN1 GLDC CTBP1 SNX15 SRSF1 CCDC124 SLC4A1AP PRKACG SLC2A13 DIP2C AKAP11 MPRIP ATP6V1B2 NSD1 CDADC1 POM121 MED25 LSM14A FBXL16 SYMPK PABPC4 PTEN MCCC1 SMCHD1 PDCD11 STK39 TSR1 MPDZ HP1BP3 TEX264 MFN2 MACO1 NANS CDK13 LIMK2 TARS3 BMS1 SLC1A4 TRANK1 ZFP37 NEDD4 PEA15 SCYL2 SAFB2 NAPG CAND2 PLBD2 PTPRD SH3BP4 GALE ADO WDR24 GRIPAP1 STRIP1 PPHLN1 RHOB SRC RPF2 PARP4 DBR1 LMAN2 CLIP1 XRCC4 PPP1R18 RABEP1 RAB12 CAP2 ANO6 MTHFD2 DDX5 NKRF EFNB3 KMT2A ORC4 HNRNPA2B1 COPS2 VPS35L GET4 CBX4 RB1CC1 NGLY1 RANBP6 PNPLA8 PRCP GUF1 CLIC1 EXTL3 RBM33 NECAB2 COPS5 SOS2 LMAN2L RAB3A RPS4Y1 KPRP POLD1 GNAI2 CPEB4 TAOK2 BOP1 PCK2 BRWD3 WDR43 MAP7D1 MICOS13 VPS72 BRAF AAAS ARRB1 LAMTOR1 ST7L MGMT STAT6 LACTB PATL1 ZNF593 PDK1 TTC7B WBP2 SPG11 WDR37 NECAP1 SNRNP27 TTC27 METAP2 PRKD3 RPL24 MARK3 NKAPD1 SALL4 COMT PPP1R12A COMMD4 RALGAPA1 TRIM21 NCSTN ACTN3 GSK3B ACAT1 RBM15B NOC4L TARDBP ABCC1 FAM131B MCCC2 SMPD4 HRAS MAGI2 NBAS RTKN ARRB2 MRPS24 NIF3L1 NIFK PICALM STRBP MAST2 MGST3 PTGES2 U2AF2 RFC1 AP3B2 AKT3 PRKCG AGK HNRNPD PTPN13 RPL23A TASOR CDIPT GNL1 PTGR2 CHD8 SLC4A8 MRPL47 CHCHD3 MYO10 UBXN4 WNK3 PCDHA4 ATP2B2 RHOT2 KMT2D MAGEB2 DIRAS1 FERRY3 SNRNP70 HID1 HEXB ARGLU1 VPS52 ZGPAT FNDC3A CWC25 TMEM9B RAPH1 SPG7 PPIP5K2 IQGAP2 HCCS MRPL38 TUBB6 EIF1AY RAVER1 TUBB3 MON1B PCNX3 TMEM256 ACAD9 MYO1B PHETA1 USP7 SCAMP5 STIM2 VPS37C PRDX5 ZNF442 DNAH8 SF3A3 CHTOP RC3H2 HERC2 LRPPRC GAP43 INTS13 GTF2E2 PCID2 RPL18 KLHL42 TARS1 RBMX2 PSPC1 CARS1 MED23 TOM1 ZNF716 RRP7A OCRL ZSCAN30 UBE2L6 PUS1 TTC39A SETD1A PRKAB1 ANAPC1 CAMK2G NACA SARS1 OSBPL8 DHX8 TIMM17B GNAI3 RSL24D1 NSF AKR1C2 ZNF224 DUSP3 R3HDM2 PMVK PMEL FBL ATP2B4 ATP1A1 HNRNPH1 AFTPH NGDN SYNE2 PCDHA13 SGTB PARD3 STAM2 OPLAH PPIL1 DERA NSD2 DHX36 PKN2 RIN1 CCP110 AP2B1 XPR1 RAB1A CCNT2 TIMM44 SYNCRIP MRPS6 TCEAL5 ZFYVE21 RPL27 WDFY2 SF1 PEX1 VPS13A RPS3A NEFL CPNE9 CORO2B MYO9A RAB11B WNK2 UBA6 XPNPEP1 WDR81 FHL3 GPX4 POP1 RRS1 AKT1 PAXX RCL1 C1orf35 DNAJC5 CIRBP COMMD3 FIBP WDR12 STK26 SV2A RDH14 ANAPC2 HSD17B4 PAM RBM3 CMAS HEATR5B MAPKAPK5 H3Y2 BAZ1B ATG2B AKAP17A ARL3 EML2 EEA1 RETSAT GARS1 RPL27A FMNL2 GOSR2 RNF31 NTPCR LPP FBXO3 ZNF292 TAF15 SLC3A2 DYNC2H1 HCN4 ADD1 ILF3 MACF1 PARN ARHGEF10L NBEA LIG3 RALGPS2 MAP2 TEX10 DIP2A FBXO9 DDX31 MGA RAB33B MRPL57 HMGCR ASCC3 AP4B1 NUBP1 PSAT1 PPAN GCDH BLTP3A SLC25A5 RBM34 NELFE RSRC1 SYT4 DIDO1 ZNF787 STARD3 DLG1 BCLAF1 SPTB EXOSC7 USP14 ZNF134 PNPLA6 FCSK RPL6 SDSL DPY30 MAPRE2 IFT122 PRKCD HS1BP3 EEF1A2 GLI4 NOL7 SNX12 METTL26 UFD1 NUP210 FAM219A PC YWHAQ SVIL WDR75 UBR1 NEK9 GPR179 EXOC3 GBA1 SRSF4 MRTFA CHD5 PRR3 TRA2A PCNT ZNF606 BLVRA ARMH3 GSTM2 TBC1D23 AHCTF1 STXBP5L RTCB ZNF512B ZNF672 CTNNA2 PDLIM4 ARHGEF12 WWP2 CKAP4 C11orf98 HMGCL NVL UVRAG GMDS RSRC2 POLR1F NES UCHL3 SDHA TUBA1A LUC7L3 NDUFS1 SAMM50 CDK5RAP2 TBCK GPR137 ZNF24 GNAZ CYB5R1 SPTBN5 CLK1 AASS ERC1 NDUFS3 SELENOH PPP1CB RNF11 UBE2O CTR9 ESYT1 TAOK1 MAP3K12 RAB9A SEC23B MTCH1 HADHB PHF8 PDHB VIRMA SELENOO TSLIG3B RRP15 TMEM121B NOC2L DCAF1 TOMM70 SLC38A12 RNF25 GRHPR CXADR AKR1C1 ANKS1A SCAF11 STXBP2 FTL MTR SNRPD1 NOVA1 PEG10 SEH1L NIPBL DDX50 ISG20L2 TMX4 DENND10 DNAJC10 TRIM22 UGP2 NEK7 PCDHGB6 PI4KB LYPLAL1 TUBB2B WDFY1 GNB1 HMGB2 APC KBTBD11 PALS2 ZMYM3 VTI1A QPRT N4BP1 DNAJC6 ACACA SPTLC1 RASAL2 EP400 CLCN4 CNTN1 DSC1 BRD4 ACTR1B MOB3A PPIP5K1 CCDC71L LETM1 RNF213 MICALL1 RAB19 SHTN1 OSBPL11 MAVS PML RABGAP1L GORASP1 MALT1 DDX1 UBE2Z TRIM23 CDR2L FLNA TRIM2 UTP15 EPHA4 GSTM1 SEC31B TMEM106B APPL2 SHPRH TUT7 SMAD2 ZYG11B EGFR ANAPC7 MRPS14 ESYT2 RANGAP1 XRN1 YIF1A PTCD3 ARMC9 FIP1L1 KIFBP MBD1 ASS1 VAT1 TRIO PYGB CCDC88A SYNRG PPP6R3 SCFD1 BAG1 MPST MAPT RBL1 GAK MAPK10 RPS27A MIA3 TRIP4 PPM1F TRMT5 GRIP1 PINX1 UTP23 ZNF568 KHDRBS1 STAT3 WASHC5 CAMSAP2 PGGT1B CUTA SDHB CEP128 ATP9A PGBD5 RPS6KA3 GREM2 CDC16 CDC42BPA H1-2 PIAS2 SRP54 PCYT1A BRPF1 SRSF6 NKIRAS2 PLEKHM3 BYSL EBNA1BP2 ASMTL COG1 TSC1 HNRNPK XPO5 PTDSS1 PHPT1 ATP13A2 TBC1D4 MDC1 PEF1 ACP2 PDCD6IP CYRIA SNCA EXOC8 HPS3 LUC7L2 UCHL1 ACTL6B RPS24 SCARB2 UPF3B NT5DC1 RRP36 PEX5 RABL3 SNX17 PFKM CACTIN MAP2K4 DNMT3A TMEM126A TRAPPC11 NFATC1 CDK5 ATPAF1 EDF1 DOCK7 VPS11 ADH7 POTEE EIPR1 SCAF1 UNC13B NCAM1 SEC16A RFK SGPL1 XKR4 ALYREF ARL1 MTA3 SART3 PAN3 USP47 VPS13C TRMT2A EPHA2 HNRNPA1 PLXNB2 ABCF2 C19orf53 KIF21B ZNF629 ATP6V1H ZC3HC1 DMXL2 MCU GNAO1 BRI3 INPP4A LONP2 NONO IFIT5 ALMS1 EPM2AIP1 AAK1 RPH3A TOP3B PLEKHM2 GPHN DENND4A PIP4K2A SBF2 FGFBP3 ARID1B SLC7A14 SETX CLCN7 CCDC88C BCKDHB DYNLL1 DARS2 ZNF451 XPC RALGAPA2 CACNA1B CLUH PRRC1 H1-3 LYST TP53BP1 NOP56 CGGBP1 H1-0 VTI1B RAB1B HK1 NXF1 ANKFY1 BPNT1 RAP1A RTCA TRIM9 GGCT ZFR RHBDD2 RPS6 ARFGAP3 ACTN1 DCAKD FBXO41 USP54 TUBGCP6 DOCK1 CCDC86 LUC7L PLCD1 VAV2 TARBP2 SIPA1L2 ZNRF2 NDE1 HMGB3 RBM6 BTF3 GABBR1 SLC39A10 PCLO TBL3 EXD2 TRIP12 PLSCR3 TP53I3 MTMR1 PELI2 RPS14 CLPP ANXA1 RPL22 LIPA TRIP11 RAB35 RPL34 ACP1 WDR45B TRAPPC10 PNMA8B FLNC RAB13 RALY PPIL2 ABCC10 RPS27L FBXO2 DGKZ H2AC1 FKBP3 NIP7 NHSL1 HNRNPDL SEC31A CTDSPL2 RAB3D CDS2 NUP98 WDR91 CCZ1B ARHGEF7 SNX27 DLG5 RAB5A PITHD1 TMEM181 DICER1 NEUROG2 PRKAR2A PDLIM1 TTLL12 WNK1 PNO1 MTCL1 DHX30 AP2A1 ZMIZ1 MYO5A KLC4 PACS1 KCNQ3 XIAP ABLIM3 GNB2 RPL30 FIG4 MRPL27 TBC1D5 FAM32A SRCAP GPX1 LRSAM1 PHF5A PPP3CA SEC24A ALDH4A1 DNAJB2 UBE3B SPATS2L HNRNPH3 CRADD CDKAL1 BUD13 GFPT1 ANXA6 C11orf68 CYLD MLF2 RUSF1 ROBO1 GFM2 RNF113A SAFB TRA2B YY1 ZMAT4 RAP2B ACAD8 NELFCD KLF13 TSG101 MED17 MED20 NEDD4L CLU H2AC25 NUTF2 PDE4DIP PFKP FBLL1 REXO4 AK1 MBD2 USP19 MAP3K13 SSB ARL15 RGPD8 RAB39A PPP1R3F C8orf82 RHOT1 GAPDH RAB3GAP2 RBPMS RBFOX3 NSUN4 IFT140 USP13 WDR46 R3HCC1L RMND5B LSM12 LPGAT1 PCM1 VAPB SPRYD7 TMEM214 ADAM10 HMGB1 SF3A2 LLGL2 CNNM3 AP2M1 COG3 TMEM192 ATAD2B CMPK1 WBP11 ABHD11 ARL8B ABCB6 RPL14 PCIF1 TRMT1 CARM1 UBE3C PAFAH1B2 SNX30 TES ATP6V0D1 RPL36 TDRD3 NOL6 OSGEP ELP3 BACH2 BAG3 ARHGEF40 PPIB ATP1B1 GNG4 PDCD5 AARS1 MIEF1 FTSJ3 RBMS1 ZFP62 NEFM MFN1 CNOT10 UBE4A SRBD1 RGPD3 SRRM1 CLPB HMGA1 SNX4 CHD1L FSD1L PITPNM1 RAB11FIP2 PRPSAP2 RPS26 RPL38 CMIP TMCO1 GLG1 GTF3C4 PPP1R21 BUD23 ARMCX1 SLC2A6 RBBP6 EHBP1 ANP32E CLCN3 AIFM1 HDGFL3 RIPK1 NUDT16L1 SRSF3 CPSF3 GSPT2 ZFP82 AKAP9 HEATR6 GFM1 PTBP2 RBM22 CLCN5 IGF2BP3 CTIF FAM120B PPP6R1 PTPN23 FAM222B FMR1 CDK11B BACH1 ASCC2 STX8 RSF1 AS3MT EXOC2 KIF1B NHLRC2 VPS39 COPS6 ECI2 SMAP2 UPF2 PLEKHA6 LYRM7 RAB2B MIDEAS KIF26A STX5 ATP6V1G2 COPG2 NOP14 LSM14B TP53BP2 TRIM3 PCYT2 PURB INTS1 NFXL1 AHDC1 GPATCH4 SURF6 SCAMP1 NOVA2 VPS35 HGS CAT RPL36AL WASF3 ZIC2 PPP3R1 SDAD1 ZNF561 LAMTOR3 FSIP2 RPL26 CAMSAP3 HABP4 CAMKV GATB LANCL2 IGHMBP2 TTN CMBL H2BC21 MAST1 BAG6 PPIG ZNF326 GPR155 VPS45 STX7 CCDC59 ABHD17B BSDC1 MARK2 H2BC1 DECR1 CELF3 KIF18A HNRNPH2 WARS1 PRICKLE2 RAP1GAP2 SLC25A4 TFCP2 SYCP1 BLOC1S1 TBL1XR1 EXOC7 MAPK3 ANKRD13A APOE DNAH7 PSMD9 MTCL2 MCF2L YES1 PRRC2A S100A8 PGAP1 SCG2 MYO1D WIPI1 TSFM ANKLE2 RAB2A SLIT2 BABAM2 GOLGB1 PCDHA9 DACT3 CEP41 CNRIP1 RUNDC3A CFAP97 EXOC6B UBAC1 H1-6 KIAA1549 MAGEA4 VWA5A SART1 ANKRD17 NOM1 USP8 CTTNBP2 NLN DDX23 TCHH ERI3 LRCH3 SUCLA2 PUM3 YKT6 EPB41L3 RRAGC ROCK2 NOL11 GDAP1 UNCX VPS28 ATG7 IVD PTRHD1 CCDC22 CORO1B RAP2C TP53I11 C3orf38 FIZ1 MROH6 ARMCX3 KIFAP3 INHBE WDR33 PSAP CEP170 PAFAH1B3 CTNND2 APRT RPS18 GNG3 DOCK3 MYG1 EML4 ELP2 HTT ZC3H13 IDH3G TMEM41B CRABP2 MTOR NOP53 GUK1 HNRNPL RPS9 CSNK1E ZNF687 PLCB3 RRAGA MYEF2 VPS26A USO1 CCNL2 BHMT RPS15 RPS4X PRKDC GEMIN6 LIG4 PRKAR1A TAOK3 CPSF6 LUZP1 CLINT1 C11orf96 FSD1 DMXL1 EWSR1 ARFGEF2 GCA KIF1A RPL21 MSRA ZSCAN20 CAPN13 MAP4K3 CAMSAP1 DGKB MAP4 CEP152 YTHDC2 SCRN1 SARNP GREB1L CLVS1 SRSF2 CC2D1A DUS3L RPF1 GET3 ANKHD1 CAPN2 PGP RPL13 EIF2AK2 NSD3 FTH1 PHYHIPL GTPBP3 MTFR1L CUL3 CPSF7 AVEN ROCK1 RPS13 AP1S1 MRPS7 KRAS NAA30 CRELD1 ENO2 ENO3 GAA ABHD6 STAM H3-7 AJM1 RPL31 SNCB SEC24C AP3D1 ARHGAP17 TUBB2A SPRYD3 HECTD4 PREB SPAST NSUN5 SLC1A5 ARF5 UCK2 KIF1C TSLIG3A TMED8 ACYP2 ARMCX2 UTP18 AMPH SNX33 LARP4B RASSF4 STAG2 PRPF31 PPP3CB ZDHHC17 RENBP MON2 SLC38A9 GRAMD1A SNAPIN TBC1D9B ZNF48 MAP2K1 ZCCHC9 FRG1 RBM26 WDR47 YARS1 CNOT3 ISYNA1 PAPOLA ZNF143 CDK16 SECISBP2 SEC23IP DENND5A RPS23 GTPBP2 USP5 CLIC5 NSA2 DDX54 CLSTN1 RPP40 LSS FCF1 DNTTIP2 FDXR CLTC AP4M1 FBXL18 TSPYL4 CNTFR PELO STUB1 SUCLG1 CAMKK1 OCIAD2 SPAG17 ZNF281 GATD1 IPO13 CDC50A DCTPP1 DPM1 NOP16 CEMIP2 ANO9 NAMPT IRS2 KRR1 RPL35 TUBB4A CHCHD4 RBM14 CSNK1A1 MYLK FNIP2 CUL7 RNF220 ARHGAP33 INPP5F RAB23 PES1 ATP6V1G1 RANBP3 GGH POLR1B BSG NF1 IGFBPL1 WDR59 FADS1 PACSIN2 TXLNG PRPF38B EML1 MYCBP2 GET1 NACAD AKR1B1 EXOC4 AARS2 SNAP25 CTCF PWP2 PDE6D HSPA2 RMC1 SNX16 MKRN2 SEC23A NCKAP1 IMMT TPP1 MRPL53 RGS10 DNAAF5 STX18 RRP12 RSPRY1 MED19 ATL1 FLOT1 ERCC2 UFL1 MFHAS1 POLR1A MRPL44 RAB10 RAB9B RPL3 LIN28A PRKACB DCAF13 SLC12A9 RAD21 MINDY1 UBXN6 SLFN5 UTP11 RTN1 GDAP2 MRPS34 CAD VPS33A ZC3HAV1 DEPDC5 RINT1 RPL29 PGLS PHIP SF3B4 MIPOL1 PABPN1 YTHDF1 NFKBIB PAXIP1 NYAP1 RPL7L1 GNL2 PRKACA SRP72 AKAP1 PDHA1 RAB3IP MOCS3 MIOS H3C1 UROS MTX1 FASTKD1 SSU72 MAP6 NUDT10 ACADSB STXBP3 GSTA4 NOL10 TNIK NPC1 DENND2A ZNF771 PIKFYVE UBLCP1 S100A9 GNAQ RAB7A MRPS21 DNHD1 TRAPPC9 ACSS2 G6PD MCAT ANXA2 POLR3B DDT LGALS3 OSBPL3 ACADVL PIK3C2A ERLIN2 SNX18 NF2 TSC2 PPAT ABR DAZAP1 ZNF232 NTRK3 PACS2 MRPS23 ECE1 PIP4P1 RUNDC3B GDAP1L1 RRAGD GPI OSBP2 ATP6V1E1 ARHGEF2 SRGAP3 NUCKS1 MYL6B YTHDC1 KPLCE DISP2 RUFY2 INTS7 OCIAD1 FAH TRO ASPSCR1 MAPRE3 UTRN PCF11 LTV1 PPFIA3 MTSS1 ZNF660 ALDH6A1 SEPTIN4 SLC25A1 ZNF510 AIMP2 RAF1 PUM2 PCCA ZNF22 CPD RABGAP1 MIA2 ZNRF1 MREG HNRNPU PSEN1 NISCH OXCT1 NUMB GAR1 INA UNC80 USP10 MSH2 RAB34 BRCC3 NUMA1 HNRNPR MPDU1 NIT2 VPS16 DHX57 TUBGCP3 DOP1B UBP1 SSH2 BRK1 SNRPG PRDM2 CAST CRBN CRIPT STAG3 IRAK1 MMS19 SETD3 MYO3B ZNF527 PTPRN LZTS1 SPIN1 SLC36A1 SF3B2 AGAP1 PPM1G DDR1 SLC18A3 GBA2 RICTOR CHD1 TRIM27 NRAS MFSD8 GATAD1 CSNK1D RGS12 COMMD2 ALDH1L2 ENOPH1 VSNL1 NAE1 SBF1 GLB1 CALD1 FKBP15 CLEC16A SYT1 ARPC1B ACO2 NAPB DOCK4 METTL1 PGAM5 STXBP1 BORCS8 EIF4EBP1 PRKAR2B SARM1 FBXO7 MRPL34 UBL5 FAM168A PRPF38A ACIN1 WDR5 CHLSN DGLUCY SIPA1L3 WDFY3 LIN7A SMC1A CELF6 ZSWIM8 MSH6 DLG4 RPL17 RRP8 NDUFAF4 DGKA CHMP7 SAMHD1 APBA2 CDC42 SCRN2 RIC8A TAB3 ATG5 ARPC5L TWF1 SLC38A7 CWC22 PGPEP1 TTYH3 VPS13D RBBP9 ZCCHC17 CIAO2B BRIX1 SREK1 GARRE1 CHD2 OXR1 TMEM163 GSK3A PAK5 CPEB2 SKIC3 SLC35E1 SFPQ TSPYL5 HDAC8 STX12 RSL1D1 HERC1 CBLB URB1 WAC NOC3L MICU1 PURA ZFYVE16 RPS6KA1 PUS7 ANXA11 VASP WDR7 RAB5B GGA2 VPS53 EVI5L RBM42 VPS29 RPS6KA2 AP4E1 COASY MACROH2A1 ODR4 SP140L LLPH SALL2 LONP1 PPP4R2 EIF1AX ATXN10 PIK3R1 CLCN6 POTEJ RPL15 HADHA SNRPD3 PPP1CA USP9X GPCPD1 ZFPL1 CBX8 RRAGB SMG8 THUMPD3 INPPL1 PHGDH DMD RAB22A TRAPPC2L FLOT2 TEX14 VPS18 HNRNPLL CNTNAP1 ATP6V0A1 SUSD2 USP32 PIK3CB STX1A PPP2R3A HERC4 PI4K2A ALS2 RPRD2 ACSL3 STK11IP TRMT112 ZC2HC1A MYO15A SEZ6L2 PCDHGB4 KIF21A ABCA12 NADK2 GNL3 CNOT4 ABHD12 ATP8A2 SRCIN1 PLCL2 H1-5 RBMXL1 RBM39 STARD3NL VPS50 VPS51 ALDH2 CPLX2 ADD3 PIP4P2 DOCK11

Column: 13024_2023_673_MOESM3_ESM.xlsx-LysoBAR_vs_Ctrl-Gene
Caption: Additional file 3: Supplementary Table S2. Proteomics and statistical results for Lyso-APEX, Lyso-IP, and Lyso-BAR. Source data for Figs. 1, 2 and 3
Genes (949): PLPP3 MAP6D1 RAB10 TOLLIP STARD3NL RACK1 CDS2 CCT8 NDUFS1 PTPA MAG GSTM1 MANBA RPL7 DYNC1H1 OCIAD1 RAB7A PLEC HLCS RPL30 CEP55 TPT1 VPS29 ISCA2 CLIC4 NDUFB10 TMEM192 TPM3 NDUFB8 CAPZB KLHL22 VAT1 NDUFA9 SLC8A2 TECR FUS INPP4A ALDH6A1 VPS16 ALDH2 RAB33B ATXN10 NDEL1 EPRS1 CAPN2 AP2M1 VPS35 ATP8A1 PMPCB KLC2 IDH1 AGL RASAL1 VPS41 CPNE4 PRKCB ACOX1 EEA1 SCCPDH HMGCL RPLP0 MIOS AP3D1 SCAMP5 ASRGL1 GFAP WDR1 MATR3 DYNC1LI2 UBA52 PRDX5 ALDH1L1 GNB1 HIBCH ALDOC PTK2B GJA1 ANK2 MAOA USP9X PFKP SMPD1 EIF4A2 GPM6B CNDP2 EEF1G USO1 ARSB ATP6V1D ATP6V1C1 LUC7L2 HSD17B10 MAPT TKT BCAS1 GPM6A EHD3 RILP IGSF8 SPR SEPTIN3 IDH2 CAND1 TPI1 VPS45 PCCB H1-0 ADD2 ETFB ANK3 ATP6V1B2 AHCYL1 HSPA4 PITPNM1 GTF3C1 DNAJC6 PCBP1 SUMO3 SFXN3 NEFM FLOT1 MAP1LC3A SLC7A14 SUCLA2 NDUFV2 CPLX2 PPP3CA ATP5PB NDUFA10 RARS1 CBR3 ALDH5A1 GLUD1 DYNC1I1 ARPC2 NCEH1 ARHGAP1 PPP1CB KIF21A ABAT ROCK2 HSPA12A SLC3A2 PURA GPR158 AVL9 HSPG2 L1CAM GNA11 TUBA1A RNF14 GCC2 MYO18A SNAP91 RAB2A THY1 MGST3 RPSA NFS1 ARF6 INA CORO1A DLG4 ATP6V1A NCAN SV2B CDIP1 TECPR1 CREBRF AGAP3 ENO2 TRIO VARS1 CYRIB TTYH3 TUBB4A SEH1L MPC2 SIRPA GNAS SIRT2 NAPG RAB2B RAB3B HAGH GNAI2 GSTP1 PIP5K1C ANXA8 RPL4 EPN2 NCAM1 SLC25A3 HNRNPU ENDOD1 CNTNAP1 NECAP1 APOE WASF1 YWHAG PALM ITPA RPS16 GNAI3 COL1A2 IDH3A SYN2 SYP ARHGDIA SRSF7 TNR COPS4 CALR ATP6V1H PDK3 ALDH1B1 PRKCE CPNE6 ATP2B1 NDUFV1 MYH9 SAMM50 SQSTM1 ATP5MF STXBP5L SPTAN1 SLC25A4 TUBA1B LAMP2 GRHPR CYB5R3 UQCRC1 ACACA ATP5PD ARPC4 FXR1 TUBB2A GSN ATP6V0A1 OLA1 RAP1GDS1 CKB KCNAB2 CADPS RAP2A GAD2 SORBS2 AK4 AK1 CHID1 PRDX1 SYNGR3 GNAO1 SCRN1 NHERF1 SLC6A11 TARS1 ALB EPDR1 ABCB7 AIPL1 TPP1 GNL1 MYADM ATP2B2 ATP5F1E SYNGR1 H2AZ2 PDK1 RPL6 SH3GLB2 ICAM5 HNRNPH1 PYGM EHD1 PRKCD AP3M2 GSTM5 HSPD1 PLLP ADSS2 TXNRD1 BSG HPCA TMEM11 RB1CC1 ABCB8 ITM2C TAGLN3 ACAA2 MOG KIF2A UCHL1 GAK LRPPRC MGLL SYN1 VSNL1 STXBP5 RPL27 ACOT7 VAMP2 CAP2 SEPTIN5 AP2S1 AMT SLC12A6 MYO5A NDUFA2 PGK1 PRDX4 ATP1B2 ATP5PO SLC25A11 DMXL2 SLC2A1 MAP6 ACTB VPS39 OXCT1 PKM ACAT1 GRIA1 PLD3 STX1B PTPRD NAPB RAB9B ACTN1 ANXA6 GNA13 NOL3 VDAC3 ACADVL PPP3CB CRYM SRC PPP1CC ABHD6 NME1 ARF1 PACSIN1 CCT3 MTCH2 GET3 ATP1B1 SLC25A5 GDAP1L1 SEC31A ALDOA PRKACB PPIA NDRG2 HNRNPA1 ALDH1L2 FLOT2 FNBP1 MT-CO1 CDK5 HNRNPA3 TMEM106B TMX4 CRMP1 BAIAP2 GPD1 ADD3 GLUL CLTC ARPC1A KIF1A TOMM70 MTHFD1L PRKAR1A RAB3A RAB1A SYNJ1 PI4KA CCT2 GANAB SRSF3 ACSBG1 GRIN2B SEPTIN9 RAB6B TUBB YKT6 RPH3A PICK1 RPL27A AHSA1 SYTL3 CCDC177 PFN1 AP2A2 HOOK3 COPB1 TMEM121B ZC3H18 C2CD2L SLC4A10 RAB3D ITM2B PPP2R1A VCAN RAB14 TUBAL3 UQCRFS1 GIT1 LAMA5 SCARB2 DLG2 ACSS1 ACTR2 MT-ND1 SRR TUBA8 ATP6V0C PSAP RPS4X CAMK1 SKP1 FABP5 CDC50A CLCN6 GOT2 IARS2 PGRMC1 PRDX3 HACD3 PPID NFASC SLC32A1 PLP1 HSPA1A PTGR3 HAPLN4 CAMK2B USP5 DDX17 CCT6A PGAM1 ACO2 TUFM RUFY3 CNTN1 RPL34 TLN2 SLC48A1 BDH1 YWHAE ATIC CST3 SYNGAP1 ADGRV1 TRIM28 CLTA RAC3 PLCB1 RAB11FIP5 NADK2 SOD1 ATP6V1G2 IDH3B RET DYNC1LI1 RPS14 SLC1A2 CADM3 COL4A2 BPHL RAB1B SLC35D3 PPP2R2A PHGDH AP1B1 ATP1A3 RAP1A PABPC1 ATP1A2 PITPNA CIP2A GCDH ASS1 RPS6 HSPA9 HP1BP3 MPO OPLAH VPS11 PRKAR1B RTN4 GPS1 DCLK1 H4C1 SLC38A3 MACROH2A1 FH STX1A GPHN CAMK2A HEPACAM PRKCG OGDH DCTN1 NPC1 SPTBN2 H2AC25 CDC42 SEPTIN7 KIF5B SH3GL2 UNC13B SPG11 SYT2 ARRB1 SLC1A3 NEDD8 RPS3 PRDX6 COXFA4 OGDHL PEX5L MAL2 PFKM AK3 MCCC1 NEBL VTA1 SV2A SLC6A9 MAP1A SLC17A7 NPM1 SFXN5 RRAGD MT-CO2 HADHA STX7 PGD SGIP1 CD47 TM9SF2 SRSF1 PREP NEGR1 PREB ACADM RAP1GAP PHPT1 NDRG1 DECR1 TMEM35A MTOR PDE2A SNX12 COX5A STX12 RPL3 HTT CENPV TUBB4B ARSJ SLC6A1 MAP1B ETFA PIK3C3 HSP90AB1 DPYSL2 CTSB YWHAZ HNRNPA2B1 DLST REEP2 SNX27 ALDH7A1 RAB4B RPS5 VTI1B RAN CASKIN1 RAPGEF2 ACTR3 OTUB1 CDK1 GABBR1 LANCL2 TSG101 HSPH1 HEXB VAMP7 ACLY GAPDH MID1IP1 ACSL6 AMER2 PPA2 MAP2K1 EEF2 GNB2 SUCLG1 FASN OAT PIP4K2B CROCC ARFGEF3 SUB1 TRIM3 NDUFS7 DIRAS2 RPL12 RTN3 LAMP1 NT5C TTYH1 VCP TPM1 H2AX GLS ACACB STIP1 VDAC2 AAK1 PITPNC1 MPST NEDD4 PRKAR2A STMN1 VPS26B SCAMP3 RPL13 PRAF2 UBR4 PIP4P2 DNM3 NDUFS6 VAT1L HSP90B1 FKBP1A HDHD2 NSF NCDN PYCR2 AP3B2 KPNB1 AMPH ADD1 MPP2 OSBPL1A PHB1 BIN1 DNM1L ANXA7 ALDH9A1 ESYT1 RAB5C ACSF2 PFKL SARDH SYT1 CLCN3 GNB5 GDA UQCRC2 VDAC1 PEA15 CMPK2 DNPEP LAMC1 RAB5A PDXP TRIM23 DLD PIP4K2A ACAD8 ACOT9 RAB11B SLC24A2 COMT GOT1 RPS25 ANKS1B HINT2 DDX39B SRSF5 NCKAP1 PIP4P1 CYP46A1 GNG2 DNM1 AQP4 PPP2R5C CAMKV UBE2D3 CADM4 SRCIN1 SIRT5 PPT1 LARS1 DDAH1 MOBP COX4I1 ARL8A ATP5F1C C1QBP HNRNPK AP2B1 GPI COL4A1 PDE1A PHYHIP HAP1 SLC4A4 HIBADH PHACTR1 PARK7 CACNG8 PACSIN2 MAP2 TRAP1 PPP1CA SLC36A1 AMPD2 CUL2 RAB35 EEF1A2 PDHA1 STRAP RAB3C THNSL1 MDH2 GLTP ATP6V0D1 HSP90AA1 PDIA3 SLC25A22 CAMK1D GSR ECHS1 ESD ACTR1B RRAGC COPA ANXA5 PDHB YWHAB CYFIP2 FBXO41 RAB8B DYNC1I2 CD81 CNP LASP1 SPTBN1 PPME1 RAB8A MTMR4 CBR1 PFN2 IMMT ATP9A SYNPO CSRP1 ENO1 VAPA TRA2B ADCY5 MARCKS COTL1 GDI1 OGT RPS2 ACADS ANP32A DDX5 EEF1A1 ETHE1 ACSL3 IQSEC2 RHOA GRB2 CMTM5 DDX3X HSPA4L SLC12A5 NDUFS3 SLC30A3 ATP5ME LMBRD1 ATP5F1A DPYSL4 ANKDD1B ATG9A VPS18 COPG1 LANCL1 SNCB DBN1 ARF4 CORO1C ATP2B4 HSPA5 RAB5B SNAP47 PDHX WIPF3 CAPZA2 PYGB UPF1 MAPK1 TUBA4A AGAP2 ALDH4A1 ATP2A2 SACM1L LDHB L2HGDH SLC17A6 IQSEC1 HSPA8 MELTF VPS51 SOWAHC CCT4 ASAH1 VIM SYT7 ATP6V1G1 CANX PSAT1 CTNNB1 CADM2 HCK ETFDH ATP1A1 FSCN1 HADHB LAMB2 MIF NPEPPS CLASP2 FMNL2 RRAGB AKR1B10 PPP3R1 AP2A1 CORO1B VPS52 AHCYL2 TPPP LGMN CLCN7 SNAP25 KCNA1 VPS4B HSPA2 CTSD MAT2A HNRNPUL2 MYH10 PRDX2 FBXL16 NEFH SDHA PRXL2B NDUFS2 PIKFYVE VPS53 RHOB SYT5 PCK2 GNAQ SEPTIN11 RPS9 RTN1 RABGGTA TRIM2 ACAD9 SYNJ2 HADH ARL8B MTHFD1 CLDN11 GABRB3 RAC1 PRKAR2B STXBP1 WDR59 HAPLN2 KBTBD11 PPP2CA AP1G1 SLC44A1 TOM1L2 SORT1 BSN MACF1 FTH1 CSDE1 BCAT1 NIPSNAP1 GRM3 DHX9 ARPC5 SNX1 ACADL PEBP1 GPD1L COX6B1 SLC25A12 WDR47 GNAI1 MBP UBA1 ABR DDX1 GPD2 PDE1B CS DPP10 HK1 CYC1 SIGLEC1 LAMTOR1 PHB2 ACP1 GPX4 WDR7 PDXK PAFAH1B2 GAA SCAMP1 TUBB3 DPYSL5 AKR1B1 CLSTN1 ATP5F1B PAFAH1B1 GRIA2 RPTOR PPP2R5E CCT7 SLC25A31 BCAN PDCD6 NPTN HGS LLGL1 EFHD2 RCSD1
